Gene lists read by software from the paper's tables and supplementary files (Rummagene). Names were converted to human gene symbols, whatever the organism studied; row order is not kept.

Genes (17): BATF3 ESM1 GAPDH IFIT5 IFNAR1 IL13RA2 IL18RAP IRF1 ISG15 NMUR2 SLC25A20 SLC25A34 SPP1 SPRY4 TGM3 TMEM252 VGF
Column: fimmu-15-1404649.nxml-Table_2-Genes

Paper: PMC11294105
